Source: Rummagene, which extracts columns of genes from supplementary tables. Genes are given as human symbols even where the study used another organism, and not in the table's order.

Genes (5): ATAD5, BAZ1B, PCNA, SMARCA5, WDR48
Column: 41467_2024_55005_MOESM1_ESM.pdf-9-Unnamed_2

Paper: PMC11615311
